Source: Rummagene, which extracts columns of genes from supplementary tables. Genes are given as human symbols even where the study used another organism, and not in the table's order.

Genes (30): MAF, RAB3B, ABLIM1, NDUFA7, SPINT2, CD24, LRP5, TBXT, ENC1, KRT19, GABRA2, SENP6, IGFBP2, SLC4A11, EZR, ECRG4, RNASE1, KRT18, CAPG, SORBS2, MYO5C, RARRES2, BTG2, RAB38, PIP5K1B, ST3GAL5, VAMP8, ZEB1, GALNT3, ITM2A
Column: ijo-44-04-1041.nxml--Expression_level
Caption: mRNA levels (p<0.001; ≥6-fold change) of chordoma compared to the control samples (vertebral disc) (**Table III**)  Summary of gene transcript expression analysis.aFold changeRap1TBTR1RNASE1KRT19CD24HAI-2RAB38SSP1GalNAc-T3VAMP8IGFBP2KIAA0644PIP5K1BRARRES2ITM2AKRT18ECRG4GABRA2Ankyrin GTCF8MYO5CENC1ARGBP2PIG10RAB3BLRP5ABLIMCAPGSIAT9LOC51293BTG2MAFVIL2NDUFA7

Paper: PMC3977807
